Paper: PMC6018169 (part 2 of 3)
Source: Rummagene, which extracts columns of genes from supplementary tables. Genes are given as human symbols even where the study used another organism, and not in the table's order.

Column: 41598_2018_27376_MOESM7_ESM.xlsx-orangered4_C2_4-Unnamed_6
Caption: ABHD5, DECR1 and PPARG that also regulates adipocyte differentiation (see Supplement: Datasets 4 and **6**)  Dataset 6
Genes (1209): KIN RPL10A SIRT2 FRY S1PR4 ZNF76 CCS S100A16 MAP3K4 SLC33A1 GPATCH2 NR2C2AP TP53BP1 ZDHHC13 TANK PPWD1 RPL22L1 PRSS22 CSNK1E NF2 SLC25A6 CAPS TNS2 FLRT3 ZNF449 ALG6 PPP3R1 AWAT1 EIF6 OASL VARS1 RPUSD1 ADAM10 OXR1 TRPS1 ATXN7 MRPL2 POLD2 LMNB1 USP21 RIN1 HR SPPL2A CDK2 TNFAIP1 GEMIN2 WASHC4 SSR2 HSD17B8 ACAP1 PPIB PRPS1 MSI2 GTF2IRD1 DDX50 MRPL55 ATP6V1C1 SOX4 RAD21 RPL8 CDK4 ZNF470 SH3GLB1 CHST14 PRPF18 NENF ITPA BAHD1 CLCF1 MPZL1 DCAF1 FARSB NOVA2 MAT2A DYNC1LI2 GRIPAP1 PPP1R35 WWTR1 GLUL RHOQ LGALS1 CDH24 VIRMA TIGD5 EFNB3 GCN1 DLGAP4 LDHB NDST2 CCDC28B CNOT2 RPS21 FUOM RPL11 NAALADL1 EXOC6B PTTG1 AIFM1 HSPA12B KIF19 SELENOW MRPL52 MCM5 SEC61B ISCA2 IKZF4 DYRK1A DNAJC10 ASPNAT MAP2K7 PHF10 NRDC CREBRF DALRD3 TSPYL2 ZNF79 TSC22D1 TPGS2 RNASE3 LAMTOR5 MAP7D1 SNX12 ODF4 RPL3 MAPK3 UBA2 ERP29 PSMB4 MAX TRIM27 RIOK3 DVL3 MFF ASRGL1 RAF1 WRAP73 MLLT1 CHRND PIN4 LSM7 ELK3 ING3 WASF2 TXNDC17 ATAD2B ID1 HIBADH ELFN1 WT1 TBC1D17 STOML2 ANKRD11 RAB1B EPHB4 TFIP11 CYLD UBE2J2 RFXAP GDF11 TRIOBP TIMM50 ATP5F1E NDUFB8 WDR26 RAD54L2 NMNAT1 TFCP2 NDUFS6 ELOB TMPRSS2 RAB2A TEX10 KANK1 DNAJC19 POFUT1 AARS2 TAMALIN ARL3 HTRA3 SIK3 FAM120A EIF2B5 SMAD2 NUPR1 PTPN2 FOLR2 HDAC9 SUFU ZMAT4 SSR4 UBE2D3 PPIL2 MGAT4B CNOT8 RARA CBX4 PGRMC1 INTS13 UBL5 COXFA4 ACTR8 TOE1 MRO NT5DC2 SMARCC2 VDAC1 AIF1L BTD CD79B ARL6IP4 PRR13 NDUFB11 TSC2 GPBP1L1 EZH1 SMG7 CUL5 PKNOX2 ZNF74 UBE2E3 GPANK1 EML2 BLMH TFAP4 WDR74 TRIM45 ETHE1 CSTF2 KDM1A ENY2 GNB4 NIT2 CDK5 FES AKTIP C1RL H2AJ CNOT3 EPHB1 FASTK GADD45B VPS25 EXOSC5 IL34 SLAIN2 LRATD2 NFX1 LRP8 TRIO COL13A1 UGGT2 SHMT2 NSMCE2 STX8 RASA2 SNX1 MGST3 NFYC RAB2B ILF3 SNRPB DNTTIP1 NAE1 TXNDC11 FIP1L1 LRP1 ATP5F1A KAT8 PSMB10 ASMTL CHMP2A SNW1 GRSF1 LAMTOR2 STK16 MED6 PTPN11 UBE2Z NECTIN1 KPNA1 RNF38 NIT1 POLR2J ZNF142 BAZ2A ZNHIT1 SRCAP GGA2 AP1S2 HTR4 PPM1G REXO2 AURKAIP1 OAZ2 TSHZ3 MYL12A CREBBP THG1L ATMIN MRPL27 DLG4 PLXNA1 MED12 SLC25A11 HIPK2 DDO PC MPP7 CCT4 LSM4 U2AF1 PLEKHG5 PCBP2 RPS12 NTNG1 UROD YBEY DNAJC8 PREP WHR1 PPP6R1 BTRC MYC ESRRB MGP CDC5L GFM2 PRPS1L1 ATP5MK HLA-A APBB2 CSNK1A1 FOXJ3 RSPRY1 ROMO1 DPP8 DGCR2 ZNF865 PDE7A ZNF579 TATDN1 PTGR3 EDC4 STIP1 TMEM59L TP53I13 HINT2 CSE1L DNAJC3 ZDHHC5 SKIC2 PNKD PSMC1 KDM2A RPL36AL MRPL54 G3BP2 MTAP PDHB UBAP2L NMD3 ABCA1 PFDN5 SNRPD1 NPEPPS FBXW11 ITPR2 THRSP FBXO6 NAB2 CDC40 SVBP SEZ6L2 MSH2 AKR1C1 DUSP19 INTS8 SUPT6H NPR1 CRELD1 CPQ PDS5A PPP2R1A PAIP2 ZNF576 SMG8 BEX3 RPS9 ITCH ZNRF1 BCL9L DNAJC14 FLI1 FUBP1 PRB3 TOMM22 STAT3 PHF1 RNF113A HS6ST1 MPP3 PRELID1 RPS27L ORMDL1 NDUFS7 PPM1J RAB30 NLK MKNK2 PDIA5 ATOH8 SS18 GFM1 GARS1 SP2 RRM1 TUT7 AP1S1 ACTR2 FXR2 NSUN2 PDIA4 GTF2H4 VARS2 YAP1 ATRN FGFR1 NAGK LMF2 ARHGDIA MRPL22 CUL7 BAX AKR7A3 TMEM147 ATG7 RAB35 TERT PLCB1 PRPF6 STN1 FANCG WDR13 COPE SMARCC1 NAA35 KCNQ1 SMAD1 OGFOD2 ZNF205 EPS15L1 NBEAL2 PRKD2 UBTF BPNT1 DMBT1 POLR2I ENDOG ZBTB7A NONO ILF2 CISH RHPN1 COX5B PRPF4 EIF4EBP2 CLTA MUC20 POLE4 GLP1R NOC2L HMBOX1 ANP32B TLK1 CSGALNACT2 ZFAND3 RANBP3 QKI PIK3R5 HADHA ZFP36L1 YWHAH PTP4A2 EDNRB TRIM59 MYBL2 PLA2G12A PALMD ST13 STXBP2 RABL3 RPS25 ILKAP PRMT5 ATP2B1 XIAP DCUN1D3 CC2D2A ADCY4 RNF7 KLF12 CYP27A1 ZNF710 TUBGCP2 SLC16A8 TAF12 ETV1 CCDC88A PITPNM2 MTSS1 TMEM63B GRWD1 RGS11 YPEL2 RPS3 PRKD3 MRPS10 AP1G1 RUFY1 CNOT6L CDK8 NARF TUT4 SLC25A36 SRPK2 HSPA4 GGA3 RAB6A CAPZB CTNNBL1 SFTPC VTI1A MAGOH KRAS M6PR LRPPRC SRM NDUFA10 LEMD3 PNKP GLI3 MRPL37 PBX1 SNRPD2 PSAP GSK3A ID3 LARP1B HAGHL STRBP RTF1 GSPT1 ERLEC1 SNTB2 PIAS2 COG7 ZBTB16 IQSEC3 ARHGEF25 RLF WAC PPP1CA LPAR1 DNM1L DMAC2L ZNF696 NSD1 MARK3 CLPP MFAP2 KPNA4 SLC35B1 SERHL2 BRD2 C6orf15 DYNLT2B FITM2 RNF181 RPS23 RCL1 GATAD1 FKBP2 NEK9 CCDC85B EMC10 PRMT1 TNFRSF21 MRPL14 EMC6 GRB10 CSRP2 P4HTM EIF4G1 ERCC2 CCT2 SLC19A1 SLC11A1 EIF3D HSBP1 PSMD2 PRDX5 ABHD11 PLXNA2 DDX46 RPL24 MAPKAPK3 NSMCE4A SMG5 ATRAID ACHE RAMP1 UBE2D2 OGDH DOK1 PSMD11 SPOP PTRH2 USP47 ZNF827 PELO RFX1 TRIB2 EIF5B WDR45 ELK1 MTREX CHD5 MSANTD3 LRRC4C ARHGAP33 CNOT9 PRPF38A CCT7 RNF214 HNRNPF SPPL3 KMT5C AIRE LAMA4 RPS27 ASS1 OSBPL6 ATG2A MED7 PPME1 LARGE2 CDC37L1 NEURL1B CSTF3 LAMTOR1 FBXO8 DMAP1 STAC3 NARS2 ADD2 PRDM12 ICA1L ASL CECR2 PRRC2A CAMK1D WTAP STEAP1 DNAJC1 XAB2 CAMTA1 VTI1B SENP3 SUGP1 EXOSC2 TOR1A DLG3 PLAAT2 CPSF4 PPP2R2A CAPRIN1 COMMD4 DNMT3A PHF20 TBKBP1 PSMD8 PTPRS RGMA SF3A1 ATRX TIMM8B UXT PAM16 GCDH EXOC5 HMGN1 CELF1 FRA10AC1 BLVRB COL5A3 COMT NGDN DEF6 OCIAD1 WDR44 ARSK GTPBP2 ADAMTS10 CTDSPL DCUN1D1 NR2F2 GP1BA KDM3A GOLGA2 COL11A2 MBD1 SYAP1 HERC4 CLINT1 CHN1 PLXND1 TRIM8 ST3GAL2 SLC29A2 PNMT GPX4 SNRNP35 PTPN12 IPO13 IMMP1L NPAS3 ZNF652 CDK5R1 LMNA HMGXB3 TFDP1 EHD2 NDUFV1 YIPF2 PLEKHH3 ATXN1L LAMP2 POLR2F RBM26 ADSS1 RPS14 MAZ HLA-DMB CD70 L2HGDH MAP3K10 NR1H3 B4GALT3 KRT8 PPIH DR1 CHAF1A ZNF711 SGF29 LZIC USF2 METAP2 VPS28 RPS16 TAB2 KLK7 PRKCB DHPS DCAF7 THTPA CTNNB1 VPS54 ODC1 DCTN3 NOXA1 PHPT1 DIPK2A DDX54 DEDD UBR2 PRKACA RPS19 LSM8 DPF2 HNRNPA3 SYDE1 USE1 BCL6B AAAS MRPS34 KMT5B UBE2M ATP2A2 KDM4A MED17 ARF6 DDX3X COX6B1 TTLL3 VPS35 HNRNPR AMT DUSP1 FOXO4 BABAM2 RDH8 ATXN7L3 PROX1 CFAP410 CCZ1 CACNA1I EPN1 RPL29 PTPA PPP1R18 MAN2C1 CHD6 NCOA6 ING1 BACH2 RPS27A GMPS ATP5MG ESS2 MAP2K5 E4F1 UBE2R2 UBQLN1 ERI3 RBM14 PAM HIC1 PNPLA8 DDX6 TCF21 HMGN2 NUCLEOLIN ZNF777 TMEM132A WBP11 RPS15 TEF PPP1R3F FLII PIP4P1 TAGLN3 USP15 SMC1A FCHO2 PDIK1L DLG1 FAAP20 TAF1 ZNF428 RDX EVX1 CSK PIM2 SP1 SIK1 HTRA2 TCF20 EPS8 CEP57 PACS1 CHPF2 PSMB2 RGL1 SOX6 PRODH DENND4B ARL8A USP38 USP54 CUTA NTAN1 ZC3H14 PBX2 DOCK6 CCNC HSPA14 TNPO3 LRRC41 HDAC6 B3GNT4 GIGYF2 PDE5A RPGRIP1L ARNT FASN ARF5 TOLLIP RPS10 PFKFB1 TNK2 NAMPT PSMB5 BIN3 TMED10 PARP2 KCNN2 SLC25A42 RRP1B KPNA5 MRPL42 PPARGC1B VWF AFTPH AGPS FBXW2 COL27A1 ST6GALNAC6 BPIFA3 NAAA ZNF362 CRYBG2 ERP44 MAP3K11 SNN PLPP3 ZNF532 MUC6 PSME2 CDK14 LINGO1 POLR2G CDKN1C CACUL1 CSF3 EIF3K GPAA1 ANAPC15 RAC3 EIF4E2 MT1F TMEM223 VAT1 ASF1A CHD3 TRAPPC5 NACA FCER1G CIRBP PTPN6 PHETA1 SFPQ MEIS2 BIRC7 LARP1 RALY ZZZ3 FRMD8 RNF44 TRIM28 ZNF24 CAMKK1 SFN SNRPD3 ADRB1 CHTOP MYBPC3 RPS6KB1 MAPKAP1 TFAM DVL2 BUD31 RANBP2 THAP4 TCF15 TMEM126A INPP1 SMG9 SNRPC DAB2IP TRMT61A BRMS1L TWF2 ITGA6 TFEB SKIL RNF121 FKBP4 ZNF512B DNAJB11 RPS15A USP2 EFNA5 CCND3 YWHAQ TPM4 RIDA MAVS RPS7 RPL35 ZNF618 CTBP2 PSMB8 SLC27A5 ESD COQ6 EXOC7 FBLIM1 TNPO2 TAX1BP1 MDK MAPT SH2D4A CABP1 SREBF2 HNRNPA0 IL23A SCAP MEA1 MED25 RANBP9 GRM2 PPP1R8 NCOA1 ING4 ATP6V1F ADK MSL1 RCE1 MAP4K5 MCEE UPB1 P2RX4 DESI2 ALG5 LARP4 NME1 VAMP8 ACTL6A TRAPPC3 TBXA2R COPS8 PAK4 ZNF654 NUP188 NFIA PNMA3 CD47 MUC4 SRF PPP1R7 ADAD2 APOM KARS1 USB1 HNRNPC SOX12 DRG1 TRIM3 CDADC1 BET1L ANAPC7 AMN POLR3C IDH3G NR2F1 TIPRL PCBP4 SLC25A20 PARD6G RBP1 RASGRP2 MTMR4 PWP1 ALDH1L1 RARG PALM PSME3 UQCR11 PCDH7 CXCR1 AHCY DNAJC17 VPS37D CNOT7 MRPS15 ZNF408 CPEB4 CTSG EEF2 TOX4 TUSC2 MIER3 TP53I3 FURIN IGF1 PLOD3 RPL31 PEX16 SART1 DHX30 AGBL5 CASKIN2 SNX17 RPS24 TEK KDM6B MLST8 MALSU1 FIZ1 SUPV3L1 RPS6KA4 ERCC1 NUP37 TRMT2A CELF4 COMMD10 NLGN2 ST6GALNAC4 ZNF462 TRMT1L RNF111 GALNT1 ATP5PD ATP1A1 TUBG1 DPM3 DBP NRP1 UBR5 PDCD11 ZFPL1 EIF4A3 CALU PHLDB3 PTPRN APP NAA20 RNF220 PHB1 GRK2 EXT1 HAGH NDUFS3 CDK10 SET CDC25A CHRNB2 GTPBP1 VIPR1 BCAP29 SLC25A14 SH2D1A RIT1 HIKESHI PLK3 IGF2BP2 SOX13 SAR1A SEC23B NACAD DCAF15 STC1 ALKBH7 ECE1 UBE2A PLRG1 CD1C CTDNEP1 NDUFB2 NDUFB7 GET3 RRAGC PRKAG2 CAPRIN2 SAP30L MAPK14 EDA2R NACC1 CHSY3 SYNCRIP MED21 WDR62 ARHGEF28 RAD17 PPP2CA SCAMP2 RAE1 DEPP1 STIM2 BECN1 AHCYL1 RBPMS MOB3C DNAJC7 ACSL5 CDK16 ZFAND5 PCMTD1 PAFAH1B3 UBE4B ZBTB1 ZNF385A CNOT1 CPTP NECAB3 MVK PRPSAP1 BCL2L1 APBA1 INO80B ZNF598 RBMS1 GRIN1 TSC1 ARHGAP35 BTG3 FBXO5 FNDC5 ITM2C

Column: 41598_2018_27376_MOESM7_ESM.xlsx-salmon_C2_5-Unnamed_1; 41598_2018_27376_MOESM7_ESM.xlsx-salmon_C2_5-Unnamed_3
Caption: ABHD5, DECR1 and PPARG that also regulates adipocyte differentiation (see Supplement: Datasets 4 and **6**)  Dataset 6
Genes (40): KAT2B ANAPC4 BCL2 TAOK1 HLA-F S100A7A TUT1 DCP1A NR3C1 HLA-G SIX1 STXBP5 HLA-C AOX1 AK8 BNIP3L DYNLL2 HOXC8 REPS1 ETS1 HSD17B4 SEC24B NCOA2 PLCD1 CHST1 GALT HOXC10 KIF5B CPEB2 TXLNG HIVEP2 TLE4 UBE4A IFT38 CERT1 HS3ST2 SAMD8 GADD45A PURB THRB

Column: 41598_2018_27376_MOESM7_ESM.xlsx-salmon_C2_5-Unnamed_6
Caption: ABHD5, DECR1 and PPARG that also regulates adipocyte differentiation (see Supplement: Datasets 4 and **6**)  Dataset 6
Genes (38): AK8 SIX1 HOXC8 KIF5B CHST1 TXLNG SAMD8 ANAPC4 THRB IFT38 KAT2B NCOA2 SEC24B TAOK1 HSD17B4 TLE4 BCL2 NR3C1 HOXC10 CPEB2 HS3ST2 PLCD1 HLA-F HIVEP2 HLA-G CERT1 HLA-C AOX1 S100A7A ETS1 GADD45A REPS1 PURB GALT UBE4A TUT1 STXBP5 BNIP3L

Column: 41598_2018_27376_MOESM7_ESM.xlsx-black_C2_6-Unnamed_1; 41598_2018_27376_MOESM7_ESM.xlsx-black_C2_6-Unnamed_3
Caption: ABHD5, DECR1 and PPARG that also regulates adipocyte differentiation (see Supplement: Datasets 4 and **6**)  Dataset 6
Genes (151): TSHZ1 NEMF GSK3B TAOK3 THOC2 PA2G4 SUPT16H MBNL2 ZBTB20 TOP1 PARL RSBN1 SERBP1 GTF2B PCDH1 DNAH5 MED13L PPP2R2B DHX36 SMC3 KPNB1 NAA15 TRIP12 ARMCX3 PHC3 RPL38 NIPBL PLEK HECTD1 KIAA0232 OSBPL1A PPP4R3B UBE3A JAK1 SP4 KLHL24 FEZ2 PMEPA1 SOCS1 EIF5 ZBTB38 SENP5 CREB1 CBX6 ARID1B NKTR HDGFL3 AR CPSF6 CRIM1 RSF1 CCNT1 WAPL UTP23 SPEN PHF20L1 KIF22 MUC3A MED13 EIF2S1 WNK1 EPC2 TAF5 CBX5 YTHDC2 CDC42BPA FBXW7 SREK1IP1 H6PD AKT3 BBX GGNBP2 RBM15 PSMD4 SCAF11 SLC30A3 PTMA UBN1 MITF RLIM MTF2 ZC3H15 SH3PXD2A AAGAB ADIG ERF RYBP ARID2 INHBC UBE2K WASL PRX RFX3 ZNF800 PARD3 N4BP1 EPC1 SYS1 ZNF148 TPR KLF3 CHD9 PURA YY1 CGGBP1 SEC62 KLF13 KLHL20 MACROH2A1 PRRC2C TOB2 KHDRBS1 CHD4 PPP2R5E SCAF8 GNL1 NUCKS1 SULT1A2 RBM27 BRD4 UBE2B PCDH9 MED1 NPTX1 HNRNPUL2 ZNF281 CDK13 CARMIL3 SURF6 RSRC1 MTDH PPP3CA CCAR1 IRF2BPL BPTF CEP350 EIF4G3 EVI5 USP33 CSPP1 TRIM33 INTS6 SOX5 FIGN LRCH4 SRRM2 ZNF292 NUP153 ARIH1 AAK1 GKAP1

Column: 41598_2018_27376_MOESM7_ESM.xlsx-black_C2_6-Unnamed_6
Caption: ABHD5, DECR1 and PPARG that also regulates adipocyte differentiation (see Supplement: Datasets 4 and **6**)  Dataset 6
Genes (149): BBX GNL1 EPC2 PCDH9 JAK1 HECTD1 MACROH2A1 CHD9 WNK1 USP33 HNRNPUL2 SMC3 ZNF800 UBE3A ZBTB38 BRD4 N4BP1 NKTR SULT1A2 H6PD CSPP1 UBE2B PRRC2C PURA UBN1 WASL CGGBP1 YY1 IRF2BPL CDK13 PHF20L1 CCNT1 GKAP1 TPR KHDRBS1 CPSF6 ARMCX3 PMEPA1 RFX3 YTHDC2 RBM15 RSBN1 SRRM2 CCAR1 AAK1 PCDH1 TOP1 EVI5 NUCKS1 CDC42BPA HDGFL3 SOX5 TAOK3 NAA15 INTS6 ZC3H15 SLC30A3 NIPBL ADIG AKT3 EIF5 BPTF EIF2S1 SURF6 MTDH MED13L MBNL2 RSF1 RBM27 SERBP1 PHC3 GTF2B SP4 AAGAB KLF13 THOC2 KLHL20 OSBPL1A PPP2R5E RYBP SYS1 KPNB1 TRIP12 PPP3CA SREK1IP1 GSK3B SH3PXD2A PTMA KIAA0232 PSMD4 DHX36 PLEK MED13 INHBC EPC1 RPL38 ZNF292 CHD4 MUC3A ZNF281 KIF22 FIGN CEP350 PA2G4 FEZ2 PARD3 AR WAPL CARMIL3 SUPT16H ARID1B ARIH1 CBX6 SPEN FBXW7 SCAF8 CRIM1 ERF TSHZ1 ZNF148 PARL KLHL24 MITF SEC62 PRX SCAF11 MED1 KLF3 RSRC1 TAF5 UTP23 RLIM SOCS1 TRIM33 TOB2 UBE2K CBX5 ARID2 DNAH5 EIF4G3 NUP153 SENP5 NEMF CREB1 PPP2R2B NPTX1 ZBTB20 LRCH4 MTF2

Column: 41598_2018_27376_MOESM7_ESM.xlsx-darkolivegreen_C2_7-Unnamed_1; 41598_2018_27376_MOESM7_ESM.xlsx-darkolivegreen_C2_7-Unnamed_3
Caption: ABHD5, DECR1 and PPARG that also regulates adipocyte differentiation (see Supplement: Datasets 4 and **6**)  Dataset 6
Genes (173): ABHD5 HOXB5 MID1IP1 ITSN1 SAP18 APPBP2 ZEB2 ELOVL6 PIEZO1 PCCB GSTK1 CLN6 ALDH7A1 SELENBP1 PDE3B CHMP4B EEF1A1 SMO TDRD7 FBXO9 COL4A1 FTH1 PLPP1 FIS1 TECR HOXA6 CEBPB HEBP2 DECR1 HOXB7 EMC4 ANXA4 TM9SF2 HS3ST6 NFU1 PPARG RRAS PIP4K2A HIF1A PGD PPP1R14B PSMA2 YWHAG XPNPEP1 ACAT1 RAB11A DMRT2 HOXB8 TMEM167A UTP18 CLTC CAP1 PPP2R5A SCD5 SVEP1 HOXC11 PFN1 MTCH2 GNG2 SLC4A4 CHPT1 EIF1 TMBIM6 HOXB6 BCAM ACTB CALD1 OTUB1 YPEL5 B4GALT1 H2BC12L ELL2 HINT1 ARPC1A RPS18 YPEL3 PDE7B HSPD1 ALAD MFNG HOXA5 FAM13A AIMP1 VIM PJA1 PSMA1 PTEN ETF1 TMSB4X HOXB3 FHL1 JAG1 BTG1 TNPO1 KLF6 BCL2L2 HOXC4 RTRAF PSMA7 PSMA3 STK39 SURF1 RAB7A GHR BCAP31 HACL1 PTGER3 COX6A1 COP1 EIF2S2 MCTS1 ALDH2 UCHL3 OAZ1 MAML2 SKAP2 BHLHE41 MTUS2 TXN AIDA HOXA3 HAND1 PCBD1 TLN1 ANXA2 H2BC9 EIF3I SH2B2 HOXC6 GPC6 HDAC8 PON2 CSNK2A1 THBS1 MACO1 H2BC5 ANTXR2 DDRGK1 DDX1 LYRM2 CD36 TMEM33 RPLP1 GPI TRAPPC1 PSMB6 KDELR2 MGST1 SESN3 CCM2 NAV3 IK ZIK1 EMC3 MTIF2 ASAH1 CHDH HSD17B10 FOXK1 MYL6 GJC1 VEGFB AK2 SLC25A1 SLC1A3 PCBP1 PAPOLA DHRS3 DHRS7 GAMT REV3L PEX3 TMED4

Column: 41598_2018_27376_MOESM7_ESM.xlsx-darkolivegreen_C2_7-Unnamed_6
Caption: ABHD5, DECR1 and PPARG that also regulates adipocyte differentiation (see Supplement: Datasets 4 and **6**)  Dataset 6
Genes (167): ZIK1 VEGFB GHR CD36 ITSN1 YWHAG HSD17B10 TECR RAB11A BHLHE41 HS3ST6 PSMA3 HSPD1 PPARG SESN3 HAND1 ANXA4 PDE7B ANTXR2 HOXB8 CSNK2A1 MTIF2 MCTS1 SCD5 DMRT2 PGD PPP2R5A PDE3B SVEP1 PIEZO1 PSMA7 ALDH7A1 LYRM2 EMC3 PJA1 YPEL3 ZEB2 SMO PCBD1 GSTK1 SKAP2 PIP4K2A PLPP1 NFU1 ALAD TNPO1 HOXB3 CCM2 PTEN SURF1 ARPC1A HEBP2 ASAH1 GPI TRAPPC1 EMC4 MACO1 B4GALT1 BTG1 FOXK1 MTUS2 CALD1 APPBP2 BCAP31 PON2 TMSB4X EIF1 GAMT ACTB EEF1A1 VIM ACAT1 ELOVL6 SELENBP1 HOXA6 KLF6 DECR1 HOXC11 BCAM AK2 MTCH2 ALDH2 MAML2 CEBPB AIDA TMED4 TXN UCHL3 CHMP4B FTH1 TDRD7 COP1 PCBP1 HOXB6 TMBIM6 COL4A1 ELL2 CHPT1 DHRS3 HDAC8 UTP18 HACL1 FAM13A PEX3 MGST1 GJC1 SLC4A4 PSMB6 AIMP1 TLN1 THBS1 FIS1 DHRS7 GNG2 HIF1A OTUB1 NAV3 PPP1R14B JAG1 DDRGK1 COX6A1 SLC1A3 RTRAF BCL2L2 SLC25A1 PAPOLA CHDH GPC6 HOXA5 ETF1 CLTC SAP18 DDX1 OAZ1 ABHD5 PCCB MYL6 RPLP1 TMEM33 KDELR2 MFNG FHL1 HOXB5 TMEM167A STK39 EIF3I IK HINT1 XPNPEP1 MID1IP1 YPEL5 REV3L PTGER3 HOXC6 HOXC4 H2BC5 RPS18 PFN1 RAB7A FBXO9 TM9SF2 RRAS EIF2S2 CAP1 ANXA2 HOXA3 CLN6

Column: 41598_2018_27376_MOESM7_ESM.xlsx-cyan_C2_8-Unnamed_1; 41598_2018_27376_MOESM7_ESM.xlsx-cyan_C2_8-Unnamed_3; 41598_2018_27376_MOESM7_ESM.xlsx-cyan_C2_8-Unnamed_6
Caption: ABHD5, DECR1 and PPARG that also regulates adipocyte differentiation (see Supplement: Datasets 4 and **6**)  Dataset 6
Genes (19): CNN3 CORO1B CA5B FDX1 SORBS1 MRPS11 PRKAR2A PAF1 TPT1 TERF2 HOXA10 HIPK1 RUFY2 WDR43 RBL2 KLF15 PPIP5K1 PRM1 SDC4

Column: 41598_2018_27376_MOESM7_ESM.xlsx-pink_C2_9-Unnamed_1; 41598_2018_27376_MOESM7_ESM.xlsx-pink_C2_9-Unnamed_3
Caption: ABHD5, DECR1 and PPARG that also regulates adipocyte differentiation (see Supplement: Datasets 4 and **6**)  Dataset 6
Genes (138): ZNF444 DIP2C ABCD1 PPP5C ECSCR JARID2 GYG1 IRF2BP2 PRCP HSP90B1 BRD8 HES1 BANF1 PHF2 CAMSAP2 ARHGEF12 ASPH SLC25A16 ZBTB25 POLG2 GOSR1 IL18RAP HP1BP3 PEA15 POC1A SNRK IMPDH1 MBTD1 RGS12 SMAD5 RNF207 RIPOR1 SH3BGRL2 QRSL1 PAN3 PIGO TMPRSS15 ZNF664 JAG2 ZNF565 CLK4 FANCI MYH10 TRIM25 EXOC3 ZNF548 EPB41L4A TMTC2 DDB1 TP53INP1 CSMD2 CBL MMAA NRL MOBP RNF185 METTL8 MBNL3 SLC25A33 CHML SLC27A2 TMEM63A ZNF236 GDI1 NPR2 DENND2A SZT2 ZFP36 KANSL1 FGF19 TAF15 MECOM TCF4 HNRNPH3 FAT1 NR2E1 GPATCH8 CSRNP3 CHRNA4 FBXL4 DNASE1L3 CCT3 BRF2 CHD7 PAX8 KAT6A ERCC6 KCNQ3 ANP32A GRIK2 ZHX3 ZNF280B SUB1 OGA PRDM1 PYCR2 HBE1 SFMBT1 HOXD9 DUSP10 ZNF335 TJP1 PTPRB ABCB9 CUX1 LMO4 TOP2B ALX1 CHP2 JRK C20orf203 HOXB4 ESR1 RREB1 CACNG6 MGA NFE2L1 ENPEP U2AF2 IRF1 RALGAPA1 DCTN2 ZCCHC2 FNBP1L STK33 HTR6 EPOR RAPGEF2 APC BICD2 SQOR FRMPD3 MYO6 CDK5RAP1 ABCB6 PGR STXBP1 RFLNB

Column: 41598_2018_27376_MOESM7_ESM.xlsx-pink_C2_9-Unnamed_6
Caption: ABHD5, DECR1 and PPARG that also regulates adipocyte differentiation (see Supplement: Datasets 4 and **6**)  Dataset 6
Genes (134): MYO6 FGF19 HNRNPH3 MMAA HBE1 CACNG6 MBNL3 IMPDH1 GRIK2 DNASE1L3 STK33 SUB1 TMEM63A IRF2BP2 MECOM ECSCR CUX1 HSP90B1 APC MBTD1 POLG2 SNRK GDI1 FAT1 ZNF548 CLK4 PAN3 ZNF565 ZHX3 IRF1 ZCCHC2 FANCI MYH10 GYG1 SLC25A33 NFE2L1 RFLNB CHD7 GOSR1 ZNF444 RGS12 CSMD2 CCT3 TCF4 PIGO RIPOR1 DUSP10 CHML LMO4 BANF1 DIP2C PEA15 DCTN2 KANSL1 CHP2 ARHGEF12 ZNF236 PTPRB TP53INP1 JARID2 TMPRSS15 BRF2 TMTC2 NR2E1 RALGAPA1 JAG2 FNBP1L HTR6 CHRNA4 SH3BGRL2 PGR HES1 CAMSAP2 RNF185 EXOC3 PHF2 CSRNP3 SZT2 ABCB6 SLC27A2 CBL MGA MOBP RREB1 HP1BP3 EPOR PPP5C ERCC6 ABCD1 BRD8 PAX8 HOXB4 FRMPD3 ABCB9 STXBP1 TOP2B DDB1 ZNF664 PRCP BICD2 TJP1 GPATCH8 ZNF335 POC1A SFMBT1 QRSL1 KAT6A ZFP36 EPB41L4A NPR2 METTL8 TRIM25 SQOR ASPH FBXL4 RNF207 ALX1 ZBTB25 RAPGEF2 OGA HOXD9 U2AF2 ANP32A NRL SMAD5 ENPEP SLC25A16 CDK5RAP1 DENND2A ESR1 KCNQ3 PRDM1 PYCR2 IL18RAP

Column: 41598_2018_27376_MOESM7_ESM.xlsx-magenta_C2_10-Unnamed_1; 41598_2018_27376_MOESM7_ESM.xlsx-magenta_C2_10-Unnamed_3
Caption: ABHD5, DECR1 and PPARG that also regulates adipocyte differentiation (see Supplement: Datasets 4 and **6**)  Dataset 6
Genes (70): DUSP15 ZNF513 TMEM9 INO80E UBXN6 CAMK2N1 PSMC3 SNF8 MSR1 SPCS3 BAG1 HPN AXL PXK ADAM11 PI4KB TSKS SSR3 UBE2L3 DDX3Y CDC37 CKS1B FIBP SRI BCCIP AP3B1 TFE3 ATP6V0C PPP1R15A GTF2A1 CLPTM1 MYOF MEX3B TKT AP2S1 B3GNT9 NAXE SRGAP1 MZF1 SCAMP3 PPP2R5C SCD HMG20B HEXIM1 RBP4 ZNF207 RRAS2 SAT1 SMARCA1 PSENEN AP2M1 UBE2W PRDX1 UBE2NL PGAP3 ILK NSF SPATS2L BMP1 SCAF1 UBE2N LMAN2 DDOST PDXK CAPNS1 SH3BGRL3 ATF6B YKT6 ATP11B MBD2

Column: 41598_2018_27376_MOESM7_ESM.xlsx-magenta_C2_10-Unnamed_6
Caption: ABHD5, DECR1 and PPARG that also regulates adipocyte differentiation (see Supplement: Datasets 4 and **6**)  Dataset 6
Genes (69): TMEM9 ZNF207 AXL B3GNT9 INO80E ATP11B NAXE BAG1 SCAMP3 CAMK2N1 PGAP3 SRGAP1 TKT UBE2N MYOF PSENEN SRI TSKS ATP6V0C SPATS2L PXK NSF TFE3 PSMC3 CLPTM1 BMP1 SCAF1 SCD CAPNS1 LMAN2 DUSP15 SH3BGRL3 PPP1R15A MBD2 ADAM11 PI4KB RBP4 AP2S1 AP2M1 HMG20B HPN SNF8 GTF2A1 RRAS2 SAT1 PPP2R5C PDXK SMARCA1 BCCIP SSR3 CKS1B FIBP DDX3Y YKT6 UBE2L3 ILK AP3B1 MSR1 DDOST HEXIM1 UBE2W SPCS3 MEX3B ZNF513 UBXN6 MZF1 ATF6B PRDX1 CDC37

Column: 41598_2018_27376_MOESM7_ESM.xlsx-yellowgreen_C2_11-Unnamed_1; 41598_2018_27376_MOESM7_ESM.xlsx-yellowgreen_C2_11-Unnamed_3
Caption: ABHD5, DECR1 and PPARG that also regulates adipocyte differentiation (see Supplement: Datasets 4 and **6**)  Dataset 6
Genes (333): TMEM67 PDE1A ERO1B FBL PIK3CG ACTR3 LTBP3 IGFBP2 CACNA1G CUL4B CANX ARFGEF1 GLUD2 ID4 HSPA5 PIP FNTA ARFIP1 GSTP1 LHX6 RNF13 PXN GNAI1 FZD4 SUOX SNX6 ITM2B SNX2 ROR1 CCDC6 MAP3K7 LDB3 IFRD1 ID2 UPP1 PAICS JAM2 CDH11 ORMDL2 CREB3 RABGGTB COL6A1 FAM50A AOAH CYBA ATIC YIPF5 EMILIN3 TLE1 TM9SF1 KIF2A ARID5B AHNAK PIP5K1A CDK7 MYRIP RAP1GDS1 VPS29 ZNF503 MAP2K1 BCL3 GNG8 SMC4 EPRS1 TUBD1 RBM45 COXFA4L3 LAT2 RAB5C IGF2BP3 ARPP19 GMFG CROCC BDNF EIF2AK4 ARPC4 DIMT1 SLC30A5 DERL2 AGA HBS1L ACTG1 PDCD6 TOR1AIP2 ERBB3 PCIF1 NQO1 INTS12 RBMS3 SNX5 COPG2 ARHGAP15 ABCD3 S100B VASH2 SERPINH1 TSEN15 TBC1D20 ELAVL1 U2AF1L4 APOA4 AKT2 APOE CD44 WDR1 ZFHX2 GLI2 FKBP1A CTSC SAV1 EZR AZIN1 ATG4B PRKG1 CSPG5 APH1A ACVR1 ADPRS TIMMDC1 RAC2 KPNA2 H2BC3 TAF13 FZD1 JAK2 SCOC VKORC1 CYP2D6 CHMP6 GSTO1 SLIT2 MED23 VPS72 AKIRIN1 SPPL2B HSPH1 YWHAZ G0S2 TMED2 TWF1 TOMM20 UCKL1 ARF4 ITGA9 RBBP4 RAB27A ISL1 IL12RB1 FRMD4B CMAS TRO EPHA4 PEX13 NRBP1 ZBTB47 TLR7 WNT2B PLAAT3 RPF1 STAG2 PHLDA1 PCSK2 ASAP1 GNS SAMHD1 FGFRL1 RBBP7 HIVEP3 SLIT3 SLC25A51 DUSP7 HHEX SPIN1 ALAS2 TIMP1 CDC27 DPM1 TAGLN GDI2 PPOX SRSF3 PPP4C CKB KLF5 ZNF438 DRAM2 ACVRL1 PPM1B ARPC5 PARP8 FZR1 USO1 TMBIM4 NCK1 MAD2L2 TMEM50B TNIP1 PBX3 PPRC1 SOCS2 RAB28 FOXP4 GNAI3 SPRY1 SELENOH RPS6KA3 GTF3C6 TMEM165 SNX4 EDEM3 CCT8 RAB8B ADCY7 CDC42 ABI1 API5 CDC42SE2 TM2D1 SHB RHOA RBBP9 LTA4H AGFG1 NDFIP1 XYLT1 NECTIN2 MICOS10 GOSR2 MYOC POR CHIC1 GPX1 APLP2 DNAJA1 ATP6V1D LAPTM4B BZW1 PICALM ARHGAP4 GAS2L1 MAD2L1 DCAF11 IKBKE DHX9 RAD23B BCAR3 PLXNC1 PRKCD ADAMTS13 BMAL1 RAB1A ERG28 NDFIP2 ZNF277 BMP4 HACD4 CXCR4 TMOD1 NGB PKD1L2 RARS2 PDCD2L SEH1L TOP3A EFTUD2 FLNA MTRF1 SORT1 H1-6 PAFAH1B2 SENP1 KCNQ4 HS3ST1 LTBP4 NCKAP1L FATE1 ASB7 VAMP4 ETNK1 SELENOT CEP120 LACTB NFYB SCAMP1 ARHGAP5 SP3 HMGCR MSN DAZAP2 FGFR3 RAP2C CHP1 SQLE CAV1 ENSA ATP6V1A EIF2S3 LPCAT4 NUMBL ATP6V0A1 CFB MLLT3 COPB2 BICDL1 RTCA RCAN1 PIH1D1 MEX3C MCFD2 SULF2 RNF145 TAGLN2 KRT6B NAP1L4 UBXN11 PDK4 FKBP5 FNDC3B ZNF19 CLDN1 GLIS2 ARHGAP32 BASP1 CBFB PARP10 PCDH10 DOLK DAB2 NUDCD2 PTHLH IKZF2 RPN2 MEIS1

Column: 41598_2018_27376_MOESM7_ESM.xlsx-yellowgreen_C2_11-Unnamed_6
Caption: ABHD5, DECR1 and PPARG that also regulates adipocyte differentiation (see Supplement: Datasets 4 and **6**)  Dataset 6
Genes (329): IL12RB1 MEIS1 SNX6 GLUD2 ZNF503 SPRY1 ELAVL1 PIK3CG TM9SF1 TAGLN2 TOP3A CBFB ZFHX2 CDC42SE2 WDR1 APH1A ORMDL2 SAMHD1 COL6A1 MCFD2 NCK1 KIF2A CDC42 HS3ST1 ASB7 AOAH MYOC RAB28 UCKL1 NFYB TMOD1 UPP1 TOR1AIP2 ABCD3 CXCR4 SNX4 LTBP3 NUDCD2 COXFA4L3 EZR ATP6V0A1 SRSF3 CEP120 MICOS10 CANX ABI1 TMED2 RNF145 SAV1 DOLK NAP1L4 PIH1D1 CDK7 CHMP6 HSPH1 FLNA SLIT3 ATIC DIMT1 KCNQ4 ITGA9 PPP4C RAB1A CLDN1 USO1 PPRC1 RPS6KA3 ADPRS JAM2 PCIF1 MED23 ADAMTS13 RCAN1 CKB LTBP4 PDCD2L TMEM67 ARFGEF1 LTA4H RAB5C NCKAP1L MTRF1 RTCA LDB3 CHIC1 LACTB AGFG1 ZNF438 PXN CSPG5 PPOX ARID5B BMAL1 CMAS MEX3C CCT8 IKZF2 VPS29 DAB2 AHNAK FBL TLR7 PAFAH1B2 YWHAZ COPB2 TIMP1 DERL2 BCAR3 ACTR3 AKIRIN1 RAB8B EFTUD2 ARHGAP4 FGFR3 IGF2BP3 HACD4 DUSP7 GSTP1 BCL3 GNG8 ROR1 ARFIP1 TNIP1 STAG2 FNDC3B SELENOH SUOX NDFIP2 HSPA5 S100B LAT2 PARP8 TAF13 TBC1D20 CCDC6 GNS ID2 NRBP1 TIMMDC1 NDFIP1 PICALM GNAI3 ERG28 HMGCR RHOA CAV1 SPIN1 SOCS2 DRAM2 CD44 PEX13 GLIS2 KRT6B ENSA HHEX SPPL2B AKT2 ATP6V1D NQO1 ARPP19 ISL1 ITM2B POR SMC4 ARHGAP32 FAM50A AZIN1 PBX3 ARF4 ALAS2 PTHLH RPF1 EIF2S3 ATG4B TSEN15 ATP6V1A DNAJA1 ZBTB47 FOXP4 IGFBP2 APLP2 MAP2K1 CHP1 SHB PIP5K1A CUL4B ETNK1 ARHGAP5 AGA YIPF5 BZW1 TWF1 NECTIN2 VPS72 DHX9 RNF13 JAK2 SP3 EMILIN3 CREB3 PDE1A SLIT2 FATE1 INTS12 FZR1 ASAP1 GOSR2 PHLDA1 ACTG1 TM2D1 DAZAP2 H1-6 TLE1 RPN2 PCDH10 PAICS APOE MSN CTSC GPX1 ERO1B CYP2D6 NUMBL MAP3K7 VKORC1 XYLT1 DPM1 MLLT3 PLXNC1 KPNA2 FKBP1A PARP10 FZD4 TAGLN SEH1L GNAI1 G0S2 RBMS3 GSTO1 ZNF19 PIP FNTA CFB SULF2 DCAF11 ARHGAP15 SLC25A51 ADCY7 ARPC4 RAC2 TUBD1 MAD2L1 IFRD1 SORT1 TMEM165 EPHA4 APOA4 GTF3C6 FKBP5 NGB SLC30A5 GDI2 RABGGTB PDCD6 API5 CACNA1G PPM1B CYBA ACVRL1 SCOC EPRS1 ID4 PCSK2 SNX5 SERPINH1 TMEM50B CDC27 UBXN11 CROCC ARPC5 CDH11 RARS2 TMBIM4 TOMM20 SELENOT BMP4 SNX2 VASH2 PKD1L2 ACVR1 VAMP4 TRO U2AF1L4 WNT2B SENP1 EDEM3 SQLE ERBB3 RBBP7 RAP2C GLI2 LPCAT4 BASP1 GAS2L1 EIF2AK4 RAD23B PRKCD PRKG1 RAB27A PLAAT3 KLF5 BDNF HBS1L LHX6 ZNF277 GMFG RBBP4 RBBP9 BICDL1 FZD1 PDK4 FRMD4B RAP1GDS1 MYRIP RBM45 FGFRL1 HIVEP3 MAD2L2 LAPTM4B

Column: 41598_2018_27376_MOESM7_ESM.xlsx-tan_C2_12-Unnamed_1; 41598_2018_27376_MOESM7_ESM.xlsx-tan_C2_12-Unnamed_3
Caption: ABHD5, DECR1 and PPARG that also regulates adipocyte differentiation (see Supplement: Datasets 4 and **6**)  Dataset 6
Genes (47): PDIA3 MMP16 TMEFF2 SERPINF1 PDGFRA RELN SMURF2 COL1A1 GSN DBN1 ERGIC3 FGF18 LGALS3 CLU ZFR PTGFRN TIMP2 MAGED1 EIF5A POSTN MFAP5 DCN KLF4 EFEMP2 NOVA1 PTPRD ANGPTL1 NFIX COL3A1 THBS3 MARCKS SGCE PTN FN1 CELF2 FKBP11 ARL4A COL1A2 COL5A2 S100A4 NR4A2 FBN1 CASK CCDC80 CNPY3 PDLIM4 MAP1B

Column: 41598_2018_27376_MOESM7_ESM.xlsx-tan_C2_12-Unnamed_6
Caption: ABHD5, DECR1 and PPARG that also regulates adipocyte differentiation (see Supplement: Datasets 4 and **6**)  Dataset 6
Genes (46): SMURF2 PTN THBS3 CASK FN1 MFAP5 PTPRD POSTN FBN1 DCN EFEMP2 COL3A1 ZFR PDLIM4 KLF4 NOVA1 COL5A2 SERPINF1 CCDC80 MMP16 SGCE NR4A2 TIMP2 RELN CLU MAGED1 FGF18 FKBP11 COL1A1 ERGIC3 CELF2 EIF5A TMEFF2 S100A4 CNPY3 GSN ANGPTL1 COL1A2 PDIA3 DBN1 LGALS3 ARL4A PTGFRN NFIX MAP1B PDGFRA

Column: 41598_2018_27376_MOESM7_ESM.xlsx-mediumpurple3_C2_13-Unnamed_1; 41598_2018_27376_MOESM7_ESM.xlsx-mediumpurple3_C2_13-Unnamed_3
Caption: ABHD5, DECR1 and PPARG that also regulates adipocyte differentiation (see Supplement: Datasets 4 and **6**)  Dataset 6
Genes (147): EML4 ZFP36L2 MPP1 LOXL1 SNRPE POGLUT2 MAGI2 NUDT21 ADD3 CD248 FZD2 EXOSC4 ELOVL5 ICA1 JAZF1 WLS TCF12 RAP2B ZNF706 DPP4 FAF2 UBN2 TMEM59 TIMP3 GNB2 MAFB SETBP1 SLC35G2 CLTB FRS2 POLD1 ZFYVE9 MAP3K5 FOXP2 NKAP ZFHX4 NUFIP2 CLCN5 SEC11A PAK3 FERMT2 FST CLDN3 SYT17 EFNB1 CACNB4 RYK RSPH9 TNFAIP6 ZFYVE26 PIK3CA TYK2 CNPY2 RNF139 CHIC2 ZNF521 NEK1 RAP1B HLA-DQB1 BIN1 CYGB NFIL3 PSMD10 CASP6 PMM1 LRP6 IGFBP6 NQO2 RANGRF UCN2 LTBP1 CYBRD1 RBPJ FGL2 H2AZ2 FAM114A1 TES DPYSL2 RRAGA SPNS1 HDAC10 RPS6 RORA MAF PPP4R2 NPM1 KDELR3 WDR83 NRIP1 IGFBP5 ZFHX3 RAI2 UGCG ANKRD13C GPC3 EXOSC3 FAM3D TMEM50A SAP30BP SPRED1 CPD RAP2A ZBTB5 SDC2 TCF7L2 ZFPM2 RABGAP1L FBLN1 POLR2E IL6ST HOMER1 RNF130 CENPI CYBB CHID1 TWIST1 SLC6A3 VCAN NRG1 ANKRD2 PSMD14 HDGF SERP1 TRAPPC8 MPHOSPH8 COCH HAAO CAPG SSBP4 SLC39A6 PELI1 ACBD3 SLC44A1 PRDX4 ZDHHC3 TBL1XR1 RPL37 GATAD2B IRAK1BP1 MED30 ZBTB34 NUCB2 SRPRB DDR2 CNIH4 CAND1 DENR

Column: 41598_2018_27376_MOESM7_ESM.xlsx-mediumpurple3_C2_13-Unnamed_6
Caption: ABHD5, DECR1 and PPARG that also regulates adipocyte differentiation (see Supplement: Datasets 4 and **6**)  Dataset 6
Genes (148): RPL37 IL6ST CLTB CD248 SEPTIN6 ICA1 FERMT2 NUDT21 RAI2 SAP30BP PIK3CA SYT17 MAGI2 VCAN MPHOSPH8 TIMP3 ZDHHC3 SDC2 RABGAP1L DENR FZD2 ANKRD2 ADD3 PPP4R2 HLA-DQB1 POGLUT2 ZNF706 ZFYVE9 RBPJ ACBD3 NQO2 EXOSC4 RAP1B CLCN5 RORA CASP6 RANGRF PAK3 PRDX4 WLS CENPI HDAC10 UBN2 HOMER1 SPRED1 SSBP4 FRS2 LRP6 GPC3 TWIST1 FAM114A1 CPD ZFPM2 H2AZ2 IGFBP5 TMEM59 SLC6A3 NUCB2 FGL2 NRIP1 UCN2 HDGF BIN1 ZFHX3 HAAO SLC44A1 CYBRD1 MED30 SEC11A NFIL3 CYGB MAF ZBTB5 FAM3D CNPY2 EFNB1 EXOSC3 MAP3K5 SETBP1 SLC35G2 RNF139 MAFB FOXP2 ZFP36L2 EML4 RRAGA MPP1 RSPH9 SLC39A6 KDELR3 DDR2 ANKRD13C SERP1 RAP2B TYK2 TES PSMD10 LOXL1 NRG1 RNF130 FBLN1 LTBP1 NEK1 CACNB4 UGCG ZFYVE26 CHID1 PMM1 TCF7L2 IRAK1BP1 NPM1 CAND1 POLD1 ELOVL5 DPYSL2 GNB2 CLDN3 CYBB SNRPE ZBTB34 CNIH4 JAZF1 RAP2A SRPRB CHIC2 POLR2E WDR83 SPNS1 COCH PELI1 TNFAIP6 NKAP CAPG FAF2 RPS6 ZFHX4 TBL1XR1 TRAPPC8 TCF12 DPP4 ZNF521 IGFBP6 PSMD14 RYK NUFIP2 TMEM50A GATAD2B FST

Column: 41598_2018_27376_MOESM7_ESM.xlsx-purple_C2_14-Unnamed_1; 41598_2018_27376_MOESM7_ESM.xlsx-purple_C2_14-Unnamed_3
Caption: ABHD5, DECR1 and PPARG that also regulates adipocyte differentiation (see Supplement: Datasets 4 and **6**)  Dataset 6
Genes (66): COPZ2 LPIN2 IRX1 SLC2A4RG RPS11 PSMD1 RAVER1 SCNN1A PDGFA RFFL IRX5 ZIC1 MAPRE1 CAMK2G UFC1 SSPN PRCC RIMKLB SYNPO TRPM6 REX1BD PAFAH1B1 AKAP13 SIX4 LLGL1 CHMP4A NEU4 BAZ1B USHBP1 RABAC1 SFRP2 MRPL23 IL25 TOM1L2 PHF7 TRIM62 LTF UBXN4 ACAD10 ADD1 TAOK2 ZBTB7B TBCB MATN4 REM1 PHACTR1 SERPINE1 KDELR1 LSM3 FBXO15 LMF1 TRDMT1 PTX3 PLD2 WEE1 ADAMTS2 COL2A1 ELL NPAS2 TBX6 TBCD CYP21A2 FUT7 POU6F2 TMPRSS6 WDR77

Column: 41598_2018_27376_MOESM7_ESM.xlsx-purple_C2_14-Unnamed_6
Caption: ABHD5, DECR1 and PPARG that also regulates adipocyte differentiation (see Supplement: Datasets 4 and **6**)  Dataset 6
Genes (67): PSMD1 CAMK2G POU6F2 ZIC1 LTF UBXN4 LLGL1 TBCB NEU4 MATN4 IRX5 SSPN MRPL23 MAPRE1 IL25 RABAC1 PLD2 SIX4 NPAS2 SERPINE1 KDELR1 RFFL COL2A1 AKAP13 LMF1 CYP21A2 ADAMTS2 SLC2A4RG IRX1 TRDMT1 USHBP1 ELL LPIN2 ACAD10 RPS11 REX1BD SFRP2 COPZ2 BAZ1B FUT7 LSM3 TBX6 FBXO15 TRPM6 RIMKLB PHF7 MARCHF4 RAVER1 WDR77 PAFAH1B1 TAOK2 PRCC ZBTB7B PTX3 TOM1L2 REM1 WEE1 SYNPO CHMP4A ADD1 PDGFA PHACTR1 TRIM62 SCNN1A TMPRSS6 UFC1 TBCD

Column: 41598_2018_27376_MOESM6_ESM.xlsx-yellow_C1_1-Unnamed_1; 41598_2018_27376_MOESM6_ESM.xlsx-yellow_C1_1-Unnamed_3
Caption: to oxidation-reduction processes and mechanisms of mitochondrial regulation of mRNA translation, respectively (Supplement: Dataset **5**)  Dataset 5
Genes (171): RPS2 SOS2 LRRN3 HEBP2 HSPD1 CNN3 DHRS7 HACL1 RPL29 KLF9 RPL24 PLRG1 KCNMA1 PCSK5 RPS4X VPS54 CLTA B3GALNT1 S100A10 HOXA5 RPN2 RPS25 ZCCHC2 KLF4 FEZ2 BTG1 APPBP2 PDE3B BAZ2B HOXC6 MYLK COMMD4 MGST1 TXLNG REV3L KIF5B RPS29 GFM1 APH1A HOXC4 GNG2 TXNL1 LAMP2 IPO7 PAPOLA SOX5 ENPEP TMBIM4 HNRNPUL2 PHF2 C6orf62 MMP16 PIEZO1 MBNL3 RPL7 RPS18 RPL3 TWF1 SIX4 WASHC4 PUS10 DUSP10 EMC4 NFIB PRDX4 PEX3 PRELID1 RPL19 SNX3 PABPC3 CLTC HOXB6 BPTF GSK3B CHTF8 RPS15 SLC4A4 NSA2 PABPC1 MYCBP2 RPL11 CACNA1A EEF1A1 EIF3E CNOT7 NFIA BNIP3L DDX1 CD36 KLF3 EBF1 RABL3 KLF7 YIPF5 HNRNPA2B1 H2BC5 BCL2 DECR1 AKT3 LRP6 HOXB3 VAT1 CPEB2 TECR TXN ZNF423 RRAS GPHN RCL1 SERP1 TFE3 RPL9 TMBIM6 PTEN EFNA5 NDUFV2 RPS27 SNX2 VPS29 SSR1 RBPJ THOC2 ABHD5 RTN4 GHR SKIC8 VIM UTP18 RALA PRR13 SET UBR5 PLXNC1 SNRPG SKAP2 RPL32 PDCD10 TPT1 SYNCRIP HOXB5 PHF10 PSMA2 FNDC3B TXNDC17 PLS3 IPO5 ZDHHC2 RPL27 H2BC12L PNISR CHPT1 YWHAG SKIL UBE4A RHOB ALG5 ANXA2 RPL22L1 RPS10 COX6A1 RPS19 RAB7A PICALM HSD17B10 RPL23A ZEB2 RBBP6 RPLP0 CLDN15 SRI PTPN12
